Paper: PMC12160513
Source: Rummagene, which extracts columns of genes from supplementary tables. Genes are given as human symbols even where the study used another organism, and not in the table's order.

Column: ijbsv21p3527s7.xlsx-5_Panglao-Genes
Genes (11): CCND1, CST6, NPM1, OLIG2, PCOLCE, PEBP1, RGCC, RLBP1, SYT4, TUBB2B, TUBB3

Column: ijbsv21p3527s7.xlsx-9_Panglao-Genes
Genes (13): ASNS, CCND1, CCT8, CDKN2A, CKB, CST6, DBI, METRN, PEBP1, RGCC, SYT4, TUBB2B, UCHL1
